Paper: PMC3073350
Source: Rummagene, which extracts columns of genes from supplementary tables. Genes are given as human symbols even where the study used another organism, and not in the table's order.

Column: v1.xml-Table_1-Gene_symbol
Genes (24): ACTA1, ACTA2, ACTB, ACTG1, ACTG2, CALD1, CCN2, CFL1, DMD, FLNA, GSN, ITGB1, MMP9, MYH11, MYH9, MYL9, MYLK, SMTN, SRF, SVIL, TLN1, TPM1, VCL, VIL1
